Paper: PMC13704235
Gene lists read by software from the paper's tables and supplementary files (Rummagene). Names were converted to human gene symbols, whatever the organism studied; row order is not kept.

Column: v1.xml-Table_1-Gene
Genes (7): ABCB1, CYP3A5, SLCO1B1, CYP2C9, CYP4F2, VKORC1, CYP2C19
